Paper: PMC4911353
Gene lists read by software from the paper's tables and supplementary files (Rummagene). Names were converted to human gene symbols, whatever the organism studied; row order is not kept.

Column: table_1.xls-Sheet1-1_TNF-a_regulon_network
Caption: genes induced by more than twofold, while 234 genes were downregulated (Figure 3A; Table **S1**)  List of SDEGs associated with TNF-α, lung inflammation, Il-17, and Ifn signaling networks/pathways  Click here for additional data file
Genes (466): NAMPT, CYBA, BIRC5, ALAD, MMP28, CXCL10, VIPR2, ADAM8, CCL1, GSTT1, CTNNB1, UBD, MEFV, NUAK2, ARF4, BTG1, DNMT1, HAPLN1, APOC2, HLA-DRA, PPP1R3C, SOD1, NEDD9, NPM3, TDRD7, FGF18, FMO1, AQP7, FOXO4, HIF1A, PLSCR1, IL10RA, SLC2A6, ST3GAL5, SDC2, RIGI, RUNX2, EMP1, CHST4, SCUBE2, HK2, CASP4, ENPP3, ITGB7, OAS2, RCAN1, TNFAIP2, CPT1A, FGFRL1, GUSB, MAP2K3, PAFAH2, TM4SF1, INHBA, KIF20A, IGFBP5, SERPINF1, NFKBIZ, PCK2, SP3, ECH1, HLA-B, EFNA1, TPT1, IGFBP6, HLA-E, PC, RGS14, TRAFD1, ABCD2, TIMP4, DHRS3, OAS3, KYNU, BCL3, WTAP, RRM2, ST3GAL6, HSD11B1, B2M, SULT2A1, DUSP5, KITLG, SELENOP, TLR7, RIPK2, TAP1, TNFAIP6, EDN1, ABCC1, CD28, TNFSF13B, CEBPD, BST2, PLIN4, HEXB, FCER2, SMPD1, CYTH3, ACOX1, ITGAL, RFX5, CDH2, LOX, CFB, DDIAS, PRSS23, C3, SYTL1, GBP2, PSMB9, RGS16, FABP1, CD274, MEOX1, ROBO1, BIRC2, GSTM2, SLC14A1, SLC7A8, IL18BP, ITGA4, CXCL13, PSMA2, LTB, NR4A3, DPP4, EIF2AK2, ITGAM, CYP1A1, MMP16, SLFN12L, APOBEC3B, ESM1, FGF10, B4GALT1, HSD3B2, KCNJ1, IL1RN, AOC3, IL2RA, HK3, RARRES2, TRAF1, LRRC8C, FNBP1, TBX21, DAXX, RNASE2, SMPD2, CSF1R, PXMP2, NAIP, DUSP2, IFIH1, CAT, ISG15, RETN, NNMT, TJP1, GATD3, HERC1, PCDH7, HMGN2, TNF, CXCL6, HIPK3, TEK, CCL19, ADIPOQ, NRP1, FBL, ALDH3A1, PLPP1, IRF8, MVP, PENK, AQP1, RCN3, COL1A2, RNASE4, IDO1, PPARA, AEBP1, PSMB10, GCLM, SND1, CD247, GPD1, MAN1C1, PYCARD, PPARGC1A, BCKDHA, CX3CR1, MARCKSL1, ERCC1, SP1, PSMB8, MMP13, SMURF2, IRF5, GHR, DBT, CD5, MYO9B, TNFRSF18, ID1, PCBP2, MCL1, CD40, NUAK1, GRN, TRAF2, ASS1, RGS2, ADGRG6, TBXAS1, MMP7, ABTB2, CXCL9, WNT7A, KLF7, SPHK1, EGR2, ABCG2, LAMP3, SAMD4A, CLEC5A, CTSZ, RFTN1, SLC5A8, LXN, RASD1, VCAM1, S100A8, ADRB3, LEP, ENG, PDZD2, MMP8, PIGR, KRT23, SMAD3, DUSP14, BCKDHB, DAG1, TPD52L2, TNFRSF11A, PKMYT1, CXCL11, SERPINB9, LGALS12, CH25H, HPGDS, CSF1, SLC1A2, MAPKAP1, IL21, CYTIP, MUC4, LCN2, PPARD, HES1, SCNN1B, CD69, CD82, TWIST2, SMURF1, PDGFA, ACOD1, PCP4, NR4A1, IDH2, TNFAIP3, OLFML2B, CHST2, TYK2, PCSK6, LPL, CELF1, AVPR1A, ASGR1, SCNN1A, EGFR, STMN1, SNCG, CD83, RIPK1, NCF2, PSME1, ANXA11, CTSF, CLDN11, BCL2A1, CIB2, CDKN2C, SAA2, CLEC4E, RGS1, NFKBIA, REL, BMPR1A, MSR1, BUB1B, NSD2, CD80, CXCL16, UCP1, ADM, BMP4, FN1, CFLAR, BIRC3, IFIT1B, IL17RD, PDE8B, CASP6, PRKCD, SELPLG, GPR176, PLA2G5, SERPINE2, PLAUR, ZNF365, SHH, STARD3, THY1, ANGPT2, CCR8, ST6GAL1, TAPBP, SEMA3C, SCUBE1, BHLHE40, CXCR2, SLC1A4, TNFAIP8, PCK1, GRIA1, DENND4A, FCER1G, CD3E, DCN, EFNB2, CDC25C, RNF149, GNB4, CCN4, TLR8, ACSL1, CFD, CCL4, SCNN1G, ENTPD5, NME3, TRAF3, FUT4, PPARG, MAP4K4, ITGB2, WLS, CYP2E1, HPGD, EBI3, RGS5, P2RY6, TREM2, FGF2, OLR1, CCL7, LYVE1, OGN, SLC20A1, BGN, CIDEC, SOCS3, ERG, GOSR2, STEAP4, ALOX5, KLF10, WNT5A, UBE2H, NFKBIE, CRADD, TRADD, IL21R, TIMP2, CDO1, HLA-F, RND3, AGT, VASP, NFATC1, DEPP1, TNN, PML, AK2, APLN, RGS4, TNIP1, ADAMTS5, NPPA, HLA-C, FBXO32, PDE2A, MCM3, CST7, RGS7, LITAF, GNAI1, HPRT1, ACADM, PECAM1, BCL2L13, CTSC, TNFSF10, OASL, ABR, CTSB, PLIN1, TXNIP, IRF1, PLK3, FABP4, GAB1, OCLN, CPT2, SQSTM1, GNL1, NAGLU, SLC1A3, RAB32, CCL20, NCAM1, IRF7, PSME2, COTL1, CREM, MEOX2, FPR1, KDR, NCOA2, HIVEP1, STAT4, PDPN, CYP7B1, DBI, NFRKB, TF, CXCL2, OAS1, NTN1, NFKB2, ACE, CDH13, MPC1, ZC3H12A, SMPDL3A, ABCC3, CASP7, PLAAT3, IFNAR2, PDCD1, LCAT, ANGPTL4

Column: table_1.xls-Sheet1-2_Lung_inflammation_network
Genes (126): PLA2G4A, PTAFR, HTT, LIF, CBL, IL6, NOD2, CSF2RB, F10, FCGR2B, CYLD, CIITA, NEO1, SLC6A2, NOD1, SELE, KIT, IL12B, IL18, E2F3, ITGB6, IKBKB, PTGS2, FCGRT, TNFRSF25, IL16, MMP14, NOS2, TLR4, IFNGR2, CTLA4, TIMP1, CAV1, TFPI, ENTPD1, MGAT5, IL10, ITK, TRPM2, EDNRB, AHR, IKBKE, TOP2A, NFKB1, CCL2, S100A4, TNFSF15, TIPE2, IL2RG, CD44, BAX, CD40LG, TRAF6, CCR5, CSF2, IFNG, TNFRSF9, ACTB, ITGBL1, PTPRC, PDGFRA, AGO2, IL4R, CSK, IL17RB, MARK2, CD4, ADORA2A, PLAU, TRAF3IP2, IL1R1, NQO1, MRTFB, LAT, PDE5A, MAP3K14, SFTPA1, F2RL1, BID, CCR4, CASP1, NCF1, ATF3, TLR2, PTEN, CCL5, ABL1, FBN1, PDGFRB, PTPN6, SFTPD, IL1B, CD86, SOCS1, FOXO3, EDNRA, SPI1, ANXA3, TNFRSF1B, ALDH2, IL15RA, HMGCR, SPP1, NT5E, CXCR3, LTA, AGTR1, CD14, BSG, HRH1, NQO2, TNFRSF4, LCP2, FASLG, CD200, STAT1, CTSS, NFATC2, ANGPT1, ACO2, MMP9, AGER, NLRP3, RELB, LGALS1, CYBB

Column: table_1.xls-Sheet1-3_IL17_interaction_network
Genes (30): IL17A, CSF2, IL1B, TLR4, CCL2, HMGB1, HSPB8, ACTB, TRAF3IP2, IL6, TRAF6, IFNG, EDIL3, CCL5, IL10, IL17F, SELE, ENTPD1, NOS2, IL17D, MMP9, STAT3, TIMP1, PTGS2, IL16, CCL13, LTA, TNF, VWF, RGS13

Column: table_1.xls-Sheet1-4_Canonical_IFN_signaling_pathway
Genes (19): IFIT3, STAT2, BAX, SOCS1, IFNAR2, IRF1, IFNG, TYK2, BAK1, PIAS1, IFI35, OAS1, IRF9, JAK2, MED14, PSMB8, STAT1, PTPN2, TAP1
